Gene lists read by software from the paper's tables and supplementary files (Rummagene). Names were converted to human gene symbols, whatever the organism studied; row order is not kept.

Genes (9): IL10, IL13, IL17A, IL17F, IL2, IL22, IL4, IL6, IL9
Column: viruses-13-00342.nxml--Sample
Caption: blood leukocyte count (rho = 0.664, p = 0.028) was observed as shown in **Table 6**  Comparison of CSF cytokine levels and CSF/blood laboratory findingsrhoIL-6IL-9IL-10IFN-γIL-22

Paper: PMC7927094
